Paper: PMC12462402
Gene lists read by software from the paper's tables and supplementary files (Rummagene). Names were converted to human gene symbols, whatever the organism studied; row order is not kept.

Column: cdr-8-49.nxml-Table_3-Gene
Genes (8): ECHDC1, SAT1, ASS1, MT2A, ATP7A, SLC29A1, SLC3A1, ABCB1
